Paper: PMC12220480
Gene lists read by software from the paper's tables and supplementary files (Rummagene). Names were converted to human gene symbols, whatever the organism studied; row order is not kept.

Column: 12915_2025_Article_2272.nxml-Table_3-Protein
Genes (32): PCNA, POLR2B, POLL, MCM6, ERCC5, TOP3A, RAD50, MCM2, SMC6, LIG1, MRE11, POLR2G, APLF, POLR2C, BRCA1, POLE2, HMGB1, POLG, XRCC3, POLR2F, MSH6, XPC, POLA1, APEX1, XPA, MSH2, BARD1, EXO1, MCM3, RECQL5, RFC1, RAD51
